Source: Rummagene, which extracts columns of genes from supplementary tables. Genes are given as human symbols even where the study used another organism, and not in the table's order.

Genes (297): AGR2, ANXA1, ANXA2, ANXA4, APP, ARF1, ARHGDIB, ATG12, B2M, BAX, BBLN, BCL2, BCL2L1, BGN, BTG1, C11orf96, C1QA, C1QB, C1QC, CALD1, CALM2, CALM3, CASP8, CCL19, CCL21, CCL5, CCND1, CD14, CD163, CD164, CD2, CD24, CD27, CD276, CD37, CD3E, CD44, CD47, CD48, CD52, CD53, CD55, CD58, CD59, CD63, CD68, CD69, CD74, CD79A, CD81, CD83, CD9, CDH1, CDKN1A, CEACAM6, CFD, CFLAR, CIITA, CLDN4, COL18A1, COL1A1, COL1A2, COL27A1, COL3A1, COL4A1, COL4A2, COL6A1, COL6A2, COL6A3, COL9A2, COTL1, CRIP1, CRP, CSF2RA, CSK, CTNNB1, CTSG, CX3CL1, CXCL16, CXCL2, CXCL3, CXCL5, CXCL8, CXCR4, DCN, DDR1, DMBT1, DUSP1, DUSP2, DUSP5, DUSP6, EFNA1, EIF5A, EMP3, ENG, ENTPD1, EPCAM, EPHA2, EPHB4, ERBB2, ERBB3, ETS1, EZR, FABP5, FCGR3A, FKBP11, FN1, FOS, FYB1, FYN, GADD45B, GAS6, GLUL, GNLY, GPNMB, GPR183, GPX1, GPX3, GSN, GSTP1, H2AZ1, H4C3, HCST, HDAC1, HLA-A, HLA-B, HLA-C, HLA-DPA1, HLA-DPB1, HLA-DQA1, HLA-DQB1, HLA-DRA, HLA-DRB1, HLA-DRB5, HLA-E, HMGB2, HSP90AA1, HSP90AB1, HSP90B1, HSPA1A, HSPA1B, HSPB1, ICAM3, IER3, IFI27, IFITM1, IFITM3, IFNAR2, IFNGR1, IFNGR2, IGFBP5, IGFBP7, IL10RA, IL10RB, IL11, IL13RA1, IL15RA, IL16, IL1R1, IL2RG, IL32, IL4R, IL6ST, IL7R, INSR, IRF3, ITGA1, ITGA3, ITGA5, ITGA6, ITGAV, ITGB1, ITGB2, ITGB4, ITGB5, ITGB6, JAG1, JAK1, JCHAIN, JUN, JUNB, KLF2, KRT1, KRT14, KRT15, KRT16, KRT17, KRT18, KRT19, KRT7, KRT8, LDLR, LGALS1, LGALS3, LGALS3BP, LIF, LMNA, LTB, LTF, LUM, LYZ, MAF, MAPK14, MGP, MIF, MMP1, MMP2, MMP7, MS4A1, MT1X, MT2A, MX1, MZT2A, NDRG1, NFKBIA, NLRC5, NPPC, NR1H2, OLFM4, PECAM1, PIGR, PSAP, PTGDR2, PTGDS, PTGES2, PTGES3, PTPRC, PTPRCAP, RAC1, RAC2, RAMP1, RARA, RARRES2, RBPJ, RGCC, RGS1, RGS2, RPL21, RPL22, RPL32, RPL34, RPL37, RUNX3, S100A10, S100A4, S100A6, S100A9, S100P, SAA1, SAT1, SELL, SERPINA1, SERPINA3, SERPINH1, SFN, SLC40A1, SMAD2, SOD1, SOD2, SOX9, SPARCL1, SPINK1, SQSTM1, SRGN, STAT1, STAT3, STAT6, TACSTD2, TAGLN, TAP2, TGFBR2, THBS1, THBS2, TIMP1, TM4SF1, TNFRSF12A, TNFRSF14, TNFRSF18, TNFRSF1A, TPM1, TPM2, TPSAB1, TPSB2, TUBB, TUBB4B, TYK2, UBE2C, VCAN, VEGFA, VHL, VIM, VSIR, WIF1, WNT7B, XBP1, YBX3, ZFP36
Column: 13059_2023_3054_MOESM2_ESM.csv--gene
Caption: differential gene analysis, and gene-gene correlation analysis were performed separately within each of the **2**  Additional file 2: Table S6. List of genes used in the reproducibility analysis for the NSCLC and hippocampus datasets

Paper: PMC10585768
